Paper: PMC13750480
Source: Rummagene, which extracts columns of genes from supplementary tables. Genes are given as human symbols even where the study used another organism, and not in the table's order.

Column: v1.xml-Table_4-Fraction
Genes (10): F3, ATP5PF, F8, F10, F12, F9, F5, F2, F7, F11
